Paper: PMC7176434 (part 2 of 2)
Source: Rummagene, which extracts columns of genes from supplementary tables. Genes are given as human symbols even where the study used another organism, and not in the table's order.

Column: aax9856_Table_S9.xlsx-up_-_CT00C-feature
Caption: aax9856_Table_S9.xlsx
Genes (1593): MCPH1, CES1, IL2RG, BICRA, UBA2, NRDC, PRRG3, RAP2B, SNAI3, MPEG1, RFX2, IFI35, S100A6, KANSL2, BEX1, ZNF24, RNF130, MPP1, BRPF1, PLEK, NECAP1, IRF7, ARRB2, PFKP, TAPBPL, XAF1, HNRNPL, TNIP1, TET3, OTOF, HLA-DOB, ZNF281, UTF1, VSIG10L, PLAUR, RSRC2, ACP3, F5, UQCRFS1, HESX1, NUFIP2, PRDX5, SAMSN1, VSIG10, PSMB3, MNT, S100A10, WASF1, NTNG2, LRRK2, RNF7, CDK14, NR1H2, CD7, PARP14, NFKB2, BLOC1S6, CCDC71L, BCL7B, UBAP1, SPTY2D1, RIPK2, PRDM1, RAB27A, PTGES, DERL1, HLA-A, CREG1, TMEM158, ZBTB21, VTI1B, AP1S2, LMNB1, ALYREF, BORCS7, CDK11A, GADD45GIP1, ARRDC4, NR1D1, PTGS2, SUMO1, DUSP12, IFI27, ELOC, ITPRIP, RNASE2, TRIM13, SF3B6, SPATS2, PSMD8, PLSCR4, IRF1, VASP, NUCB1, NCBP2AS2, ZC3H7B, P2RY2, SNN, ZFP36L1, ATL2, LYZ, PLAU, MIF, DYSF, F8A1, PAXX, PTMA, DCP1A, HLA-F, FFAR2, RNF19A, MAGOH, CCNK, CDA, RABAC1, SLC2A1, ADAM8, UBXN6, CWC25, GLT1D1, TNFRSF12A, PATL1, CALM3, RBM5, SERTAD2, DCTN4, CRTAP, AIM2, PCBP1, WDR43, PELI2, RNF139, KLF11, CEBPB, KDM2A, HDIP1, IL10RA, TRIM6, PLD1, ETF1, FMNL1, TENM1, VPS37D, RPF1, ATXN2L, GLUL, ARPC3, S100P, ICAM1, SZRD1, IRAK2, MYL6, HLA-DQB1, PLIN3, HOMER3, PRXL2C, RAP1A, TLR1, LACTB, IFI44L, BLVRA, MACROH2A1, ATAD2, AREL1, DENND3, SUZ12, TPD52L2, SCAND1, TLE3, DYNLT1, C5orf15, WWC3, MVP, BAX, PSMB2, ZC3H7A, SEL1L, ANKRD22, LRPAP1, CWC15, NEMF, ADAR, CDC40, ISG15, DAZAP2, ARPC5, NFKBIA, TRPV4, APOBEC3A, NID1, RTCB, DUSP3, MIIP, DEFB1, ASB1, KBTBD2, DNAJB11, NLRC5, TMEM167B, UFD1, SCN1B, LOXL1, ZBTB1, NAPA, FOLR3, SLC20A1, MEF2D, EIF2AK1, ANKHD1, DNAJC25, COIL, TFRC, ETV3, RIT1, RBMXL1, KIF3A, SAV1, USPL1, CBX6, FZD3, LGALS9C, CAMK2D, LY6E, KLF13, MAD2L2, TSSC4, YY1, RTF1, RHOU, PIGA, JTB, SOWAHC, B3GNT5, KMT5A, DBF4, RBM25, DNAJC7, PPIL4, NMD3, TADA2B, STARD10, ATP6AP2, RFLNB, SEPTIN4, DNTTIP2, ANP32E, PSPC1, DNASE2, TRAF3, METTL9, PRKCB, ITGAM, MIDEAS, SIGLEC1, NUP153, C8orf76, TSC22D4, CDADC1, BST2, GNAI2, ARID4B, UPP1, TNFRSF9, ZNF639, PTPRE, PAPOLA, SDHB, ING1, MAFF, FBXW7, SLC38A6, LLPH, STAT1, ZFP36, EPC1, ATP1B2, LYN, GBP7, MIOX, LUZP1, ZBTB18, ACADVL, SBDS, CCIN, B2M, ZNF394, RAB11FIP4, TMBIM6, PPIF, TRIB1, U2AF1, IFITM3, STX11, YWHAB, SRRM1, CD38, HP, NCF4, HLA-B, RBMS2, TRIM25, ADGRG3, BCLAF1, MAFK, CD2AP, ZC3H12A, DNAJC10, PXN, SP110, SH3BGRL3, MAPRE1, PPP6C, TAP2, KCTD20, MTHFR, MT1G, CD63, GTF2B, F13A1, TMEM176A, STX3, DHX9, ITPRID2, LY96, CR1, ZBTB2, UBALD2, IGLL1, DDX6, YRDC, SQSTM1, TCIRG1, TCF4, ANXA2, RTN4, AUP1, MCL1, ANPEP, PPA1, ALOX5AP, CYP27A1, NCMAP, MS4A6A, TYMP, CSTA, IK, SBF2, DHX58, PDIA3, CGAS, MUC1, PLEKHO1, INSL3, CLEC2B, PHF1, KCNK7, SUSD6, HLA-C, PDZD8, GFI1, PADI2, ST3GAL2, KDM7A, CMPK1, RUNX1, IGFALS, HDGF, TPM4, HMGA1, TMEM205, ATXN1L, MIER3, ATP6V1F, HEBP2, SET, CMPK2, PLSCR1, DDA1, POMP, UBE2L6, TMED2, USP4, MYL9, SLC25A37, EMP3, BCL6, RNF181, TMEM121B, SPHK1, COA1, PRPF3, C1D, FEM1C, TOX4, RUFY4, HNRNPA3, SDF4, SUPV3L1, CAMTA1, OAZ1, WBP11, VRK2, CHMP2B, ZNF92, MAP7D1, STX1A, LPGAT1, RASGEF1B, REXO1, ETV6, BMPR1A, ZC3H15, ARID4A, FURIN, HBP1, CNBP, TAMALIN, SELL, PPP1R15A, POLR2M, LCP1, IRF2BP2, KCTD14, SRGN, KHSRP, CYLD, ALOX5, NUB1, SPPL2A, NMI, SCAPER, BCL2A1, ATP13A3, EPG5, GCH1, ILKAP, MAPK13, BTG2, MSL2, FKBP1B, ABHD13, PNPT1, CXCL1, ZDHHC3, TNFAIP3, NARF, GRN, AP1G1, CYSTM1, PPP1R3B, SGK1, PSMA6, RNASE1, MMP25, SPATA2, RRAD, VWC2, OGFRL1, TNFRSF10C, EMC3, MAN1A1, TACC2, DNAJC2, CMTM6, ID3, YY1AP1, VCAN, ADAM19, F11R, BTG3, PHF11, RAD23A, CYB5R2, DUSP10, HCFC1, PNPLA2, SPATA13, IFIT1, RCOR1, MCUB, RNF114, WHAMM, SMCHD1, ZC3HAV1, HSP90B1, CXorf65, CYFIP1, SCPEP1, PPP2CA, LAMP5, LDLR, PTP4A2, S100A8, MXD1, N4BP2L1, SHISA5, CCL2, DNAJC15, SLC30A1, MX2, APLP2, HINT1, PSMD11, CUL1, TMEM147, GPATCH2L, CHD2, CLEC7A, LILRA3, CHMP4B, GRB2, ARF4, SHFL, RNF213, CPEB2, ZNF503, FAM117A, ARPC2, TBCC, SKP1, MT2A, AGTRAP, MED9, MT1E, EWSR1, TREX1, HNRNPK, TAGAP, ANG, ZNF516, FAM8A1, MT-ND1, NINJ1, MRPL28, SHTN1, SH3GL1, TENT5A, AKIRIN1, RANBP6, APOL1, SPAG9, OTUD1, HPSE, RSAD2, HAPLN3, SETD1B, ZNF668, HSD3B7, GRINA, CHCHD7, AKIRIN2, SLC51A, RELB, MAPK3, SLC25A36, TOR1B, PLPP7, ARLN, SMAD6, SLC11A2, C3orf38, GM2A, LRRC4, ADAM9, MILR1, BCCIP, MIEF1, PDLIM7, RALGDS, NADSYN1, SAXO5, ISG20, PSMA7, RNF138, CTIF, CHMP2A, HNRNPH3, MIPOL1, SELENOK, POLR1F, SIAH1, CMIP, MAN2B1, KLHL20, GSN, THBD, NLRP3, PRC1, GRAMD4, PAM16, PIM3, SELENOI, KLF7, PGS1, FUOM, TMEM59, CREB5, IFNGR2, NFIX, TRMT6, ELF2, S100A9, ZBTB34, GRPEL1, MIDN, NECTIN2, TTC39C, PRR13, KCNQ1, CNPY3, HNRNPM, SLCO3A1, QPCT, ADA2, ZBTB7A, PPP1R18, KLF16, NFAT5, FCAR, ROMO1, MYL12A, CD14, SRRM2, H2AC6, ZNF207, NT5C3A, DPP9, RAD23B, GSTO1, SOCS6, MARK4, IFT20, NRN1, CD40, RAB5C, LIMK2, SRSF2, KRR1, TAP1, SLC71A1, PSMD7, MARCO, GPR183, PIK3CG, ZFPL1, EML4, GNG5, TNFRSF10D, TFEC, ZNF319, RAB1A, KDM6A, BST1, SPATA33, EPHB1, RNF10, IDI1, WDR45B, CD36, HEBP1, SNF8, STXBP2, PARP12, SPG21, CDKN1A, PLAC8, SIN3A, CARD19, CRTC3, HMGB1, E2F2, CD300E, CAPN2, RAB7A, SRF, TP53BP2, BAG3, YARS1, FHIP2A, RTN3, CHD1, CD80, PSMA3, HLA-DMA, TMEM70, IL27, ELOA, EPSTI1, PRKAG2, ATP6V0D1, TREM1, TRAF6, NRG1, CTSD, EIF4E3, SRP19, TICAM1, MED6, UBE2D1, GZF1, ACAP1, ZNF598, ZNF185, F12, CDC42EP4, CTSA, BAZ2A, SNIP1, CISH, UVRAG, STOM, GMEB2, SAR1A, ARF6, SNRPA1, MAP3K8, NCSTN, SMIM10, MOB4, TSPAN17, PPP1R15B, CPNE2, MYO9B, IFI30, HIF1A, MFSD2B, NAIP, EIF5A, MGST1, DYNLRB1, SHLD3, PNISR, DYNLL2, RNF157, OPTN, KREMEN1, FBRS, ATP10A, SPATS2L, CDK9, HELZ2, HSBP1L1, TBK1, RBP7, RNF24, RSF1, OSGIN2, CKAP4, PSME2, USP42, NRROS, ARSB, USP38, UIMC1, CCNL1, FANCI, SEC61G, RNF19B, ADAMTSL4, FTH1, AHCTF1, COPE, LONRF3, PEPD, ONECUT3, CSRNP1, FUCA2, HSP90AA1, PSMB8, EDEM2, PSMB6, APBB2, LGALS9, SLC2A3, RASA4, OAF, PIM1, UGCG, TMEM50A, PEDS1, SSBP1, VEGFA, DSC2, TSPO, PDK1, SHKBP1, RNF149, INAFM1, BSG, NFIL3, PFKFB3, THBS1, TENT4B, TALDO1, APOL6, DENND1A, WIPI2, GAPDH, HAMP, ILRUN, NFKBIB, RAMAC, TXNDC12, NDUFAF5, LSM12, TMEM88, WDFY1, ZNF414, TRMT1, CYBB, SSB, PRDX6, PEX19, HLA-E, HNRNPR, IL17RC, EAF1, CLEC4D, COX6C, CAPG, PSMB10, LRRC59, MALT1, KIAA1958, LGALS3, H3-3B, BRD7, OAS2, EZH2, EHD1, ASAP1, SLC39A8, YTHDF2, TAF9, BAG5, NGDN, APP, SUPT5H, FLVCR2, USP15, GABARAPL1, DMTN, CTSZ, DCTN6, PGRMC1, PI4K2A, ZSCAN25, SURF4, DDAH2, HNRNPH2, KCTD2, CDS2, PSTPIP2, LRG1, B3GNT2, STK17B, NIBAN2, ZFAND2A, MICU1, ADM, AGTPBP1, TXN, TPP2, CLCF1, CLIC4, CD274, PRKD3, HEXB, NET1, ADRM1, GLIPR2, RBM48, ENO1, NFKBIE, HNRNPU, HIC1, CGRRF1, PLBD1, STEAP4, RAB20, REL, TMEM140, ZNF787, RLIM, CSF2RB, OR2B2, SUPT4H1, UBE2J1, IRF2BPL, GNA15, EAPP, MAPKAPK2, PBX4, ZNF326, SMAD3, PRNP, MGAT4A, BZW1, IFITM2, ULK1, PPBP, UBE2E1, MT1M, CD82, ATF4, PSMB1, PARP9, FNDC3B, ETS2, SAP18, GADD45B, SYK, LGALS1, PSMB9, STAT2, BIN1, TLE1, MTDH, MT1X, RHEB, ELK3, BATF2, SAMD4B, FOSL1, BNIP1, NCOA1, OSM, CRBN, DDX21, MAFG, ALDH2, TBL1X, PPP1R2, SDE2, FBXO6, NUCB2, EDEM1, ASAP2, STARD3NL, CNEP1R1, PPARG, LAPTM4A, RAC1, ATF6B, ZNRD2, EP300, PSAP, PER1, ARMC9, GPR141, SLC7A5, SYMPK, ATF3, PRRC2A, AGAP3, RGS2, AKAP8, ETV7, ERAP1, IFI44, IRF9, NRIP1, KDM3A, CXXC5, THAP12, EBLN2, ATF7IP2, LRRC8A, EIF4G2, AGRN, GPR35, THUMPD2, MKRN1, RGL1, ZBTB37, ELL, NAMPT, IL1RN, HSF2, ZDHHC11, GINM1, GOLM1, KRTCAP2, NDUFB9, MAP1S, VNN2, NRAS, IFIT3, G0S2, SAT2, CTNNBL1, FAM209A, IER5, FAM120A, TMED10, CKLF, LAP3, COPS2, ANXA6, ABTB2, ATG13, CD44, IFIH1, ADCY3, SLC18B1, CLP1, MCTP2, TENT4A, PET100, TMEM219, MCEMP1, PRCP, USP6NL, RHOH, ANXA5, MED26, ARF3, SEC61B, CMTR1, IKBKE, NKX3-1, IGF2BP3, YOD1, HIVEP3, GMPR, BACH1, BHLHE40, DMXL2, CTNNA1, CARD16, ARL5B, EMB, GPR84, MAP2K7, SOCS5, BRI3, DNAJC3, ADPGK, SLC22A4, LDHA, FASTKD5, RPS6KC1, PEA15, TNK2, GOLM2, HSD17B13, GPCPD1, ACSL1, PLA2G7, VPS9D1, ZBTB10, LAMTOR1, ID2, CCDC59, B4GALT1, GNE, SLC9D1, UBE2F, LAMP2, CFL2, C1orf226, ZNF564, CLU, RAB11FIP5, PNKD, TOM1, CD59, GTF3C6, PPT1, FIG4, RGCC, IMPA2, PYGL, MATR3, CALR, CHSY1, GSTT1, PHF21A, SFT2D2, TMEM170B, TMEM123, SF3B4, TIPARP, NDUFA12, BNIP2, TRA2A, GNA13, NFIC, SCO2, SDCBP, ZNF267, S100A12, CLIC1, GCNT2, SMARCD3, WAC, GBP4, SRP14, ELF4, SAMD8, IFIT5, C10orf95, RETN, S1PR2, FBXO33, FLOT1, RNASE3, LGALS8, MAP3K7CL, PABPN1, RNPS1, SUMO3, OASL, SF1, VAMP5, OR52R1, LY86, ARID3B, MYO10, HMGXB4, TUBA1A, GSAP, JARID2, GBP5, SELENOT, ALDH1L1, ANXA3, CD69, CLMN, PRELID1, CD83, NUAK2, ARHGAP26, ARPC5L, PTGER2, FCN1, UBASH3A, ST14, IL4R, NAB2, APOL4, IFT57, SMOX, GDPD5, PSMC1, SLAMF7, ADARB1, EFHD2, ATP6V1G1, RAB13, WDR48, CIRSR, SP100, KLHL24, SIGLEC14, PSMD6, UROD, CARM1, TARM1, FCGR2A, ZNF136, FPR1, MASTL, CHCHD2, PHACTR2, ASIC3, MAPK1IP1L, PDCD1LG2, XKR8, USB1, ANKRD10, KLF10, POU2F1, DDX60L, JUP, TRIM7, ANKRD49, C2, RABGGTB, CREBRF, TMED9, ARF1, S100A4, NRM, ID1, PDIA5, IGFBP2, CD74, ASGR2, SCYL1, ZCCHC2, HLA-DRB1, ICOSLG, CASZ1, TSC22D2, MAPK6, HBEGF, SLC35B1, GTPBP2, BASP1, AKT1, MTSS2, SUB1, FCGRT, NBPF3, GBP2, SREBF2, PLAAT3, ZNG1B, DPYD, RNF11, HSH2D, CCDC69, HRH2, IER3, HMGN2, ARL8A, FUS, ZDHHC7, ACTB, ZBTB24, CDCA4, DUSP6, FBXL12, GK, HOXB2, CYRIB, DDX39A, FZR1, CLASRP, COQ10B, AKAP8L, RASSF5, ATF5, HERC5, AP3S1, EPHB2, TBXA2R, YKT6, BNIP3L, ANKRD9, ACTN1, TFAM, KLHDC7B, VAMP2, STAC3, SOD2, CARD14, SERF2, ZNF385A, CPD, EIF4H, ATP13A1, GBP1, JAK3, IGFBP7, DACT3, PGAM1, CCNY, IFIT2, PELI1, ETFB, ARHGAP8, S100A11, TMED4, DEK, BAG4, PRMT2IP, HNRNPDL, ERO1A, MVB12B, GMDS, DDX20, CPEB4, GNB4, SBNO2, IL15RA, GATAD2A, RELT, RBM42, WIPF2, CBLL1, CLEC10A, IFITM1, LITAF, CPVL, YPEL5, ADNP2, COG3, SH3KBP1, PRPS2, TCN2, YTHDF1, SERPING1, CPSF4, SRI, FOXN3, IGSF6, QSOX1, CTSH, TMEM126A, WARS1, ZBP1, SLC25A28, NEXN, KARS1, TRIB2, TRIM22, ANKDD1A, CHD7, RHOA, PDE4B, CFL1, PHF5A, F3, PPP1R16B, TXNIP, COL27A1, ALDH1A1, TMEM183A, TWF1, AFF4, GPX1, MGST3, OAS3, GNA11, FCER1G, NIBAN1, KLHL15, STAT3, PKM, HSPA5, USP49, ANXA7, PROK2, SIL1, BMAL2, EIF1AD, BMPR2, ENSA, EREG, ZFX, ATP5PD, MKNK1, CYBA, UBE2L3, KLF3, USP18, CAST, BMAL1, SMIM13, ZNF574, USP3, HPS1, BIN3, RLF, P4HB, SMURF1, KLHL11, ITM2B, TIFA, NHLRC2, WLS, YBX3, ATOX1, LRRC37A3, MFSD2A, BID, PAIP2, UBTD1, LMTK2, SGSH, CATSPERE, PTPRU, ALAS1, B4GALT5, GNL2, MDK, MCFD2, SERTAD3, NFKBID, LSM3, TFPT, USP30, GAS6, MRPL44, PML, JMJD6, RERE, LASP1, KLHL5, PHC3, LGALS2, NEK6, UBE2D3, PIP4P1, CLK1, BCL2L11, BMF, UBE2M, SIK1, GTPBP1, TPP1, RBM44, CINP, PRDM2, DAZAP1, IFFO2, TXNDC11, GRK2, C8orf58, RIOK3, SAMD4A, RAB32, TIGAR, PPTC7, PIM2, ITGB2, TMEM220, PLP2, MARCKS, SQOR, PPP4C, SOCS3, SELENOW, KIF13A, TPM3, ARID5A, CAMK4, PDE4D, ZNF791, OAS1, C9orf72, KIN, CCDC186, HTT, ERP44, CHST11, LILRB1, ATXN7, ARHGDIA, FOSL2, PYURF, NR1D2, GGNBP2, BCL3, XBP1, HADHB, SERPINA1, TAF13, ZCRB1, PRKCA, BLVRB, IL4I1, CSF1, PADI4, ANKHD1-EIF4EBP3, FBXO9, NCF1, PF4, CCR1, FUT4, SPRY2, EHD4, XRN2, MED10, TUBA1C, PARP3, ZNF317, CD46, MYO1F, TBC1D2B, C6orf136, PROSER2, HNRNPC, KAT7, TIMP1, SIRPA, PLEKHF2, GAB2, SEMA4A, SNRPB, ZBTB43, DNAJB6, VAV3, NAPG, CDKN2D, SLC38A5, ZNF124, THOC7, TACC1, LPP, H1-10, TRIOBP, NDUFS5, FGL2, EIF2AK2, REC8, PTPN2, IL10, PLAA, RICTOR, SP3, HLX, CIMAP1B, RBBP6, IFI6, EMILIN2, EDN2, CTNNB1, PLGLB1, MT1F, MX1, GPR27, STX8, PLK3, MAK, VCPIP1, COXFA4L3, TEX44, YTHDC1, FCGR1A, TAPBP, NPL, PRRG4, PTP4A1, ARID5B, TMSB4X, TTF2, NDUFB7, COX7B, TOR3A, ATP5IF1, H3-3A, SDC4, PTX3, CDC42EP3, PTPRJ, CSF3R, AQP9, PAIP1, QKI, MRPS15, PTS, RBM7, DUSP2, DBI, CHD4, CXCL10, GGA1, PSME1, TNFSF13B, NXT1, IL1B, ZBTB5, YIPF1, RBM39, BUD31, RBMS1, MSRB3, VIM, GTPBP4, SNRNP70, SCCPDH, BIRC3, COX5B, ZNF7, SLC3A2, SREK1, LGALS3BP, ZNF350, PTK7, IKZF5, TMEM176B, PTPN7, VOPP1, MAFB, FERMT3, RELA, IFI27L2, PGAP1, H2AJ, LAMP1, NBPF10, CD55, BLTP3B, ZNFX1, KTI12, MAD2L1BP, ORAI2, CDC42, SMAD7, OS9

Column: aax9856_Table_S9.xlsx-down_-_CT00D-feature
Caption: aax9856_Table_S9.xlsx
Genes (519): AKR1C3, PPM1F, ABHD14B, SLC38A2, RPL19, RPS4X, MT-ND2, GAS7, CCND3, L3MBTL3, SLC9D1, CD99, KLHL21, ZDHHC20, ABHD17B, NACA, SULT1B1, MB, GZF1, MLXIPL, RPL36, EEF2, LGALS2, RPLP0, ANKH, TUBA4A, CD1B, SRGAP1, CD302, AMFR, NECTIN4, RPL15, RPL30, ASPH, IFNGR1, RPL36A, FILIP1L, THSD1, SERTAD2, POU5F1B, SCN3B, BTG1, SH2D4A, SLA, KCNK9, MT-ND1, DENND3, SGCB, RPS24, USP53, ERGIC1, TOP1MT, WEE1, PTEN, HPGD, SYN1, ARHGAP6, SLC1A3, MT-CO2, VNN1, RNASE6, MPP7, IQGAP2, EIF3E, NLRP8, ST6GALNAC3, RPS25, RPSA, MIEF1, TMEM14C, PLIN2, PLCD3, HNRNPA1, PIAS2, CD248, TMEM170B, PDGFC, LMNA, ZC3H7A, RPS20, ITGAE, RNF130, ARHGAP24, USP22, ZNF100, PPP1R3D, AIPL1, TMOD1, CRTAP, MFGE8, KCND3, CSGALNACT2, ITSN1, RPL8, FBXL3, IRAK3, SLC7A11, RAB3A, HIPK3, SDC4, RPS3, GNG2, CXXC5, ARL4C, F13A1, GFOD1, RPS27A, PABPC1, TSC22D3, FMN1, KCNE1, NFE2L2, CYTIP, EIF4B, RPL35, MXD4, RPLP1, SLC38A1, MKNK2, NME4, TMT1A, NHLRC4, RPL5, GABARAPL1, JDP2, SLC5A10, SLC25A6, ADAM28, ALDH5A1, PELI1, NPM1, TNFRSF21, NEO1, RPS14, RPS16, RGS2, EIF3L, TRIB1, GPR183, MPST, RNF144B, TMEM213, WASF2, ROCK1, STK17B, OCLN, INSR, UBALD2, RPL26, MT-ATP8, RPL39, DENND6A, VIM, KLHL24, SOX4, RPL37, CELA1, MT-CYB, CDCA7L, A1BG, ADHFE1, ARL4A, RPL23A, CD163, MAN2A2, CD9, PIK3IP1, FURIN, FLT3, SORL1, TMCC3, RPL13A, CACNB3, LAMC1, ZMAT3, CLN8, CA8, RPH3A, RPL24, TYW5, CSF3R, TSPAN4, RPL18, ANXA1, TIPIN, MEGF9, PDLIM1, BCAT1, RPS29, PER1, KLHL2, CRISPLD2, NUGGC, ZNF487, SMAP2, RPL12, PRRT3, CYP1B1, S1PR1, RPL34, KLF5, TAGLN2, RPL22, RPS21, RPS7, VSIR, TGFBI, TLE1, ARMH4, HMGB2, MAP2K1, RPL9, DEXI, FKBP5, PGPEP1, SLC6A15, RPS12, GPR34, HERC2, MAFG, ZNF358, TSPAN14, MT-ND4L, MACIR, ZDHHC7, WLS, ZFYVE28, BTF3, RPL7A, ATP5MC2, SPNS3, ETS2, SPRY1, FOXO3, AFF2, EIF3F, RNPC3, IL18, ME1, LPL, RPL27, DAAM1, PABPC4, MDM2, IER3, UTF1, RPL3, RPS18, CACNA2D3, EIF1, CPM, CA2, ANKRD28, MAP4K4, CATSPER2, MED26, PREX1, P2RY1, RPL11, EEF1B2, CCDC6, MPRIP, AHNAK, RASA4, FXYD5, CNIH1, CCDC69, MAP3K20, IL1R2, MAFB, TPT1, LSP1, SEC11A, MYADM, TSPAN2, HIPK2, NAP1L1, SERPINI2, SGSH, PPM1B, MARCHF1, SH3PXD2B, MIDEAS, CHKA, LYPD3, ABHD15, MCL1, TREM1, ADAM17, TKT, AGTPBP1, DLG4, GPER1, PRRG3, CEP44, ZSCAN12, GSPT2, RPL27A, ZNF350, DPH5, GTF2H2, PTGER2, RPL32, ZFP36, CTNNB1, RPLP2, RACK1, LMNTD1, RPL31, EIF2S3, LAPTM5, DDIT4, SPATA6, RPL10, CRIP2, CFL2, UBA52, EVI2B, CLEC4E, FEM1B, LDHB, RPS11, FAM219B, SRPK2, CCER2, CDK6, ANP32B, MIS18BP1, ADORA3, RPL35A, IER5L, CXCR4, RAB31, MT-ND3, KLF12, PLD1, TCAF2, FCGBP, RPL21, MT-CO1, RPS4Y1, RPS28, IRS2, PAN3, TTC3, EIF3A, RPL14, CCNI, KRT10, LDLRAD3, RPS26, ARSK, TMEM14B, AHR, P2RY13, CEBPD, BRI3BP, MTURN, SMIM11, RPS27, SIM2, KLHL8, PICK1, MLXIP, IL13RA1, YY2, SGIP1, KIAA0825, RCC1, P2RY8, FAM117B, TMEM39A, PLXND1, PPARGC1A, GAB2, TCP11L2, TPST1, IL27RA, RPL41, KCNJ2, KLF9, CSDE1, VASH2, SPARC, EEF1A1, FBL, ABCA10, RSL1D1, ZIK1, KCNA7, EDEM1, TPPP3, METTL9, PHC2, GGNBP2, RPS8, MZT2A, NISCH, TPCN1, GPD1L, HAP1, RPL29, RPS3A, HOMER3, RPL13, SAP30, ZBTB16, DUSP1, RFX4, ADAMTS2, EIF3H, MT-CO3, RPL4, ZNF773, MN1, EVA1B, FCHSD2, NRGN, HBP1, RPS6, SRGAP2, THBS1, DNMBP, RPL23, RPS2, RPS5, NT5DC3, ADIPOR1, MARVELD1, CRIP1, KCTD20, ACTG1, MT-ND4, NEDD4L, FRAT1, CASP2, RPS23, UPP1, SEPTIN11, UQCRB, CHPT1, CPNE8, AGFG1, ZC3H6, AKR1C1, CSNK1E, EMB, SLC30A1, CITED2, TPTE2, FNBP1L, RPL10A, ZNF395, BASP1, CRY2, CEP112, RPL6, RUNX2, RBM48, PCNX1, VCAN, SATB1, CMTM8, TXNIP, PMP22, RPS15A, SCHIP1, DTNA, TMPRSS2, TNNI1, RPL7, CIRBP, COX4I1, CCND2, RPS19, SAT1, RHBDL2, SAMSN1, PKP2, ALOX15B, ZDHHC11, SESN1, TRAF5, PROK2, PI4K2A, RPL38, PIK3R1, TOMM7, FOS, ZFAND5, ZNF791, RPS13, MAP2K6, FOXO1, TBC1D16, ZNF430, ECHDC3, RPL37A, ZBED4, RTN3, FAM53B, INTS10, SLC25A25, MTARC1, RPS9, HBEGF, CELF2, USHBP1, PTBP2, MT-ATP6, TMX4, CC2D2A, SLC35E3, IL1RAP, SGMS2, MICAL2, ZFP36L2, P4HA3, DGKI
